Paper: PMC12720087
Source: Rummagene, which extracts columns of genes from supplementary tables. Genes are given as human symbols even where the study used another organism, and not in the table's order.

Column: main.nxml-Table_1-Gene
Genes (18): ADAM28 BCL2A1 CD40 CHML CIITA CTSS CTSZ CYBB HLA-DMB HLA-DQB1 KYNU MS4A1 PHACTR1 POU2F2 PRDM8 RIPK2 TFEC TOR3A

Column: mmc3.xlsx-Table_S2-GeneSymbol
Genes (19): AGPAT1 BAG6 BRD2 CCHCR1 CYP21A2 HFE HLA-A HLA-B HLA-C HLA-DQA1 HLA-DQB1 HLA-DRA HLA-DRB1 HLA-DRB5 HLA-G PBX2 POU5F1 PSORS1C1 TCF19

Column: mmc4.xlsx-工作表1-Gene_ID
Genes (118): ABCF1 ABHD16A AGER AGPAT1 AIF1 APOM ATAT1 ATF6B ATP6V1G2 BAG6 BRD2 BTNL2 C2 C4A C4B C6orf136 C6orf15 C6orf47 CCHCR1 CFB CLIC1 COL11A2 CSNK2B CYP21A2 DDAH2 DDR1 DDX39B DHX16 DXO EHMT2 FKBPL FLOT1 GABBR1 GNL1 GPANK1 GPSM3 GTF2H4 HLA-A HLA-B HLA-C HLA-DMA HLA-DMB HLA-DOA HLA-DOB HLA-DPA1 HLA-DPB1 HLA-DQA1 HLA-DQA2 HLA-DQB1 HLA-DQB2 HLA-DRA HLA-DRB1 HLA-DRB5 HLA-E HLA-F HLA-G HSPA1A HSPA1B HSPA1L IER3 LSM2 LST1 LTA LTB LY6G5B LY6G5C LY6G6F LY6G6F-LY6G6D MCCD1 MDC1 MICB MOG MPIG6B MRPS18B MSH5 MUC21 MUC22 MUCL3 NCR3 NELFE NEU1 NFKBIL1 NOTCH4 NRM PBX2 POLR1H POU5F1 PPP1R10 PPP1R11 PPP1R18 PPT2 PRR3 PRRC2A PRRT1 PSMB8 PSMB9 PSORS1C1 RNF39 RNF5 SFTA2 SKIC2 SLC44A4 TCF19 TNXB TRIM10 TRIM15 TRIM26 TRIM31 TRIM39 TRIM39-RPP21 TRIM40 TSBP1 TUBB VARS1 VARS2 VWA7 WHR1 ZFP57

Column: mmc4.xlsx-工作表1-Gene_Name
Genes (120): ABCF1 ABHD16A AGER AGPAT1 AIF1 APOM ATAT1 ATF6B ATP6V1G2 BAG6 BRD2 BTNL2 C2 C4A C4B C6orf136 C6orf15 C6orf47 CCHCR1 CFB CLIC1 COL11A2 CSNK2B CYP21A2 DDAH2 DDR1 DDX39B DHX16 DXO EHMT2 FKBPL FLOT1 GABBR1 GNL1 GPANK1 GPSM3 GTF2H4 HFE HLA-A HLA-B HLA-C HLA-DMA HLA-DMB HLA-DOA HLA-DOB HLA-DPA1 HLA-DPB1 HLA-DQA1 HLA-DQA2 HLA-DQB1 HLA-DQB2 HLA-DQB3 HLA-DRA HLA-DRB1 HLA-DRB5 HLA-E HLA-F HLA-G HSPA1A HSPA1B HSPA1L IER3 LSM2 LST1 LTA LTB LY6G5B LY6G5C LY6G6F LY6G6F-LY6G6D MCCD1 MDC1 MICB MOG MPIG6B MRPS18B MSH5 MUC21 MUC22 MUCL3 NCR3 NELFE NEU1 NFKBIL1 NOTCH4 NRM PBX2 POLR1H POU5F1 PPP1R10 PPP1R11 PPP1R18 PPT2 PRR3 PRRC2A PRRT1 PSMB8 PSMB9 PSORS1C1 RNF39 RNF5 SFTA2 SKIC2 SLC44A4 TCF19 TNXB TRIM10 TRIM15 TRIM26 TRIM31 TRIM39 TRIM39-RPP21 TRIM40 TSBP1 TUBB VARS1 VARS2 VWA7 WHR1 ZFP57
